Gene lists read by software from the paper's tables and supplementary files (Rummagene). Names were converted to human gene symbols, whatever the organism studied; row order is not kept.

Genes (11): GAPDH, CASQ2, CALM3, MYH6, CALM1, MESP1, CALM2, HRH2, RYR2, TNNT2, HRH1
Column: 13287_2020_1551_MOESM7_ESM.docx-0-Primer
Caption: EX-Taq (Takara) was used to detect the gene expression by an applied Biosystems AB **7**  Additional file 7 : Table S2. Quantitative real time PCR primers

Paper: PMC7055148
